Paper: PMC13629342
Gene lists read by software from the paper's tables and supplementary files (Rummagene). Names were converted to human gene symbols, whatever the organism studied; row order is not kept.

Column: mmc6.xlsx-Sheet1-adaptive_immune_response_related_genes
Genes (489): MBL2 BTLA PKN1 IL33 ALCAM PIK3CD HLA-DQB2 CLCF1 RAG1 ATAD5 AGER FCGR1A PTPN6 HLA-C HMCES SANBR CD247 SH2D1B LY9 CSF2RB NDFIP1 RIPK2 IFNW1 ADGRE1 IFNA21 IL1R1 CYRIB HLA-DPB1 STAT4 P2RX7 BTK IFNA8 UNC13D OTUD7B ENTPD7 MALT1 IL18 PDCD1LG2 CLEC4A MAP3K7 CSK IFNB1 HRAS ZBTB7B IGLL5 CD1E TRIM27 IGLL1 IL12RB1 MSH2 SAMSN1 AICDA IL4R CD3D FGB ADCY7 TEC IL2 TNFSF18 FZD5 TLR4 CLC HLA-DRB4 CLEC4C IFNK HPX ICAM1 SMAD7 EOMES CD1A MEF2C HFE MSH6 BCL6 LILRB5 MYO1G RNF168 CFI RORC MPEG1 UFL1 GNL1 TCIRG1 LILRB4 SIPA1 FOXJ1 SPN ZC3H12A DCLRE1C PAG1 CD84 RAET1L SHLD3 IL27 PRR7 ZP3 TNFRSF1B SH2D1A BCL10 PDIA3 ZBTB1 HLA-DQA1 HAVCR2 FADD LGALS1 UNG FBXO38 FCGR3A CD79A RSAD2 HLA-DMB RFTN1 BATF RIPK3 TNFRSF13B BACH2 RAP1GAP2 IL7R LOC102723407 HLA-DRB5 TFE3 SLC22A13 CXCL13 LILRA6 EBAG9 HLA-F KLRC4-KLRK1 GPR183 BRD2 CD19 PTPRC LYN CD1D BTN3A2 SERPING1 MAPK3 DUSP10 C1QBP RNF125 NLRP3 SWAP70 FCGR2C TNFRSF21 KDM5D CX3CR1 LTA C1QB LAIR1 FCGR3B DBNL SECTM1 PRKCD EXOSC3 CD8B SUPT6H IL23A PMS2 FYN PARP3 TXK IRF1 SCART1 XCL1 CCR6 C1QA SYK MASP2 IL9R CTSH IL18R1 SHLD1 AKIRIN2 FGL1 KLRK1 CD69 CD160 FUT7 HMHB1 TRAF3IP2 IL18RAP GFUS GZMM ARG1 TNFRSF13C RAET1G LEF1 CAMK4 IL4 EP300 PRKCQ TAP1 IL33R NFKB2 RAET1E MR1 SLA2 TGFB1 RAB27A YWHAG HPRT1 RIF1 RNF8 IFNA16 RORA CD6 PCYT1A IL40 FGA CD3G ALOX15 ZNF683 PDCD1 HLA-DOA ULBP3 STAT5A LILRB3 SUSD4 IL27RA HLA-DRA CLU CD209 RNF19B ASCL2 NBN HLA-DQA2 IFNA2 KLRC2 KLHL6 NCKAP1L C9 FCMR ADAM17 SIT1 CR1L TNF JAK2 HLA-A PAXIP1 IFNA14 ULBP2 HLA-DOB OTUB1 C1S RAPGEF4 IL9 HLA-E TLR8 TAP2 CD81 ICOSLG CD226 IL13RA2 IFNA7 UNC93B1 TFEB HLA-DQB1 IFNG JAM3 CLEC6A CD70 RELB BRD4 ERAP1 LAMP3 KLRD1 PRF1 IL4I1 JCHAIN TNFRSF14 SIRT1 DUSP22 NOD2 PRKD2 CRACR2A MAD2L2 LAT2 C7 KCNJ8 HLA-DMA EXO1 CD28 AIRE TNFRSF11A TRAT1 EBI3 SHLD2 IL17A HLA-B BCL3 TNFSF13B HLA-G TRAF2 CD86 JAK3 IFNA4 STAT6 TMEM98 IFNA6 FCER2 CD27 CTLA4 C4BPB BTNL8 LOXL3 TBX21 BMX HLA-DRB1 CARD9 LAG3 IL20RB SEMA4A THEMIS CR1 MCOLN2 IL18BP TFRC C1RL PSG9 TNFRSF17 CCR2 CD46 C4BPA CD55 FCGR2B GATA3 CLEC4G IL12A HLA-DRB3 ERAP2 JAG1 PIK3CG C5 PRKCZ FCRL4 IL6R FOXP3 IL12B C4A CRTAM PVR FCGR2A TSC1 ANXA1 C1R HSPD1 FCER1G LILRA1 C3 IRF7 CD8B2 TREM1 CD4 C8A NECTIN2 TNFAIP3 CTNNBL1 CTSL LILRA3 APLF CR2 MLH1 LGALS9 SIGLEC10 LILRB2 TREX1 TRPM4 USP5 IL6ST IL10 SOCS3 IRF4 LAT DENND1B IFNA10 ZAP70 TARM1 CADM1 ERCC1 CLEC4D INPP5D CD40LG KMT5B OPA1 ADA PHB1 C4B IL17RA AHR IL6 NFKBID PRKAA1 C2 JUNB CD1C ITK HMGB1 CCL19 LAX1 TNFSF4 CLEC4M IFNA17 KMT5C BTN3A3 KLHL22 VTCN1 B2M CLEC7A EXOSC6 CD3E PPP3CB BTN3A1 TP53BP1 MYD88 CD74 KLRC1 NSD2 IFNA5 TREM2 TRAF6 FCER1A EMP2 SASH3 CTSC PTK2B NOTCH1 PRDM1 SLC11A1 SOCS5 IFNA1 IL1B TNFSF13 IFNE EPHB2 MICB MICA HLX SLAMF7 TYK2 CD8A MTOR SLC15A4 CD1B CD79B C1QC CTSS IL2RB JAK1 RAPGEF3 LIME1 STAT3 NLRP10 PLA2G4A RC3H2 LILRB1 SLAMF1 AZGP1 MCOLN1 RC3H1 C8B NFKBIZ IL17F MARCHF8 PYCARD PRKCB CD7 CD40 SKAP1 RAP1GAP STX7 FCRLB ARG2 CLEC10A ARID5A CEACAM1 LIG4 CD274 ORAI1 WAS NEDD4 CD80 C6 HLA-DPA1 C8G SLAMF6 IL23R EIF2AK4 FCAMR ULBP1 CD244

Column: mmc8.xlsx-07_GS_MM_all_gene-symbol
Genes (1087): PPM1M TRPV2 HLA-DOA CD79B BST1 BTN3A1 SLFN5 IL18RAP TAGAP RTP5 LAT COTL1 SAA1 GPR15 LGALS2 ITGB7 PSME2 SPOCK2 C1S TRAF3IP3 ZBTB32 GNG7 ARHGEF1 CLEC12A SEPTIN1 PLA2G2D STAT5A CD2 CCL8 IL3RA MRO FXYD7 HCK YPEL4 HFE MATK SNX10 TNN GCH1 PDCD1 SDS SPI1 GPRIN3 TRIM5 PLEK TAPBPL LAMP3 CD53 LIPA SIGLEC6 SOD2 MYO7A GPR132 ARRDC5 FLT3LG FRMD4A HDC EMILIN2 KCNA3 LCP2 NCKAP1L CYTIP TASL CCDC141 IRF7 PRKCQ ETV7 CCL13 ZNF683 PLPP1 CCL21 LILRA5 NKAPL CD33 DOC2B TMC8 GPR31 SIGLEC7 ANGPTL6 FCRL3 LAIR2 IFITM1 RNASE2 GIMAP4 TSC22D4 CMPK2 ABCB1 SPATC1 MARCO SCIMP NAIP IGSF6 CTLA4 CTSL ACKR5 CD40 THEMIS2 ARHGEF6 NRROS OR56B1 ELMO1 PARP9 ADA2 ELAVL4 HS3ST3B1 CLEC7A TREML4 GPSM3 AURKC LCK STX4 DENND1C CHI3L1 FCER1G PIK3IP1 FCN1 TECRL PCED1B IFI44L GIMAP8 WIPF1 SHFL TXLNB JCHAIN TNFSF13B CLEC12B C1R TLR10 CYBC1 SLC8A1 CCR4 C2 SH2D1A ST3GAL5 GPR84 GZMB IL2RB BEND4 SLC25A53 NFKB2 CCL1 IFIT5 HK3 TNFSF14 RAB37 TLR8 NMI KBTBD8 PTCRA CD300LB FERMT3 RASSF4 BATF3 RAC2 PLAAT4 KCTD12 FFAR4 CIMAP1B SEMA4D S1PR4 CALHM2 ITGB2 CORO1A HHEX GTSF1L ARHGAP4 BTN3A3 ITGAM ASMT BANK1 LILRA4 CCDC88B NCF4 CLIC2 TIPE2 IFIT1 ERAP1 CD3D CCDC42 JSRP1 CD27 CLEC6A STAP1 RAB27A IL4I1 MNDA ERFL PRKCB ITPR1 IL32 CST7 ADPRH FYN IL12RB1 CD40LG GZMM LMO2 RNF213 SH2B3 CLEC4E ZNF831 GIMAP1 SLA2 GPR171 DENND2D PSMA8 WDR64 SAMD9L OASL VPREB3 CD5 LACTB FBXO40 TCL1A SLC1A3 ADGRE2 IRF9 EMB OSCAR XAF1 IL12B CEACAM21 NCF2 KLRC2 ZNF80 TMIGD3 CCL4 LGMN POU2AF1 ITPR2 CARD16 NFKBIE ITGAD HERPUD1 CD3E CLECL1 FCMR CXCR6 VENTX TTC24 HLA-E PRF1 IL27 TYMP CIITA PIK3AP1 CARD9 TIGIT MILR1 BTN3A2 CACNA2D4 TMEM156 MFNG IGLL1 IL7R TNFSF8 OPTN MYO1G CPA5 DDX60L FYB1 CASP5 PPP1R2C KLHDC7B CYSLTR2 SOCS1 SLAMF8 PLCB2 BFSP2 ARHGAP9 CYP11B1 LY9 GZMA STAT1 ZNFX1 ZFYVE28 FLT3 FAM20A CD247 SIRPB1 IL16 EXOC3L1 ZYX CD6 MARCHF1 TLR4 RHOG IL26 SNX20 NCR3 RENBP TENT5C SP100 KIR3DL2 CD79A DUSP2 STAB1 BTLA PPP3CC GLIPR2 FMNL1 GNG8 PIM2 GPR55 TFEB TNFRSF1B SCARF1 TP53INP1 CALHM6 AIPL1 CLEC4A ZNF366 LYL1 IL6ST LHFPL2 DERL3 CCL4L2 STAMBPL1 TMEM244 TRAF1 STAT4 CD180 CHST11 TXNIP SP110 ZC3H12D S100B SIRPD UTS2B MZB1 USP18 SRGN RASGRP2 HLA-DQB2 TLR7 ABCD2 CD84 TNFRSF9 PSMB10 CEND1 BTN2A2 PREX1 DPYD IL21R IFIT2 RAB39B PLEKHF1 CCL2 GPR82 DRD3 ARL11 LYZ NECAP2 IFIH1 CTSS RASAL3 CCL19 TFEC ANXA2R PDCD1LG2 MAP4K1 LILRA6 CCND3 PLD4 NLRP3 ARHGAP15 PATL2 SELL OAS2 SLAMF6 HLA-DOB KCNAB2 MOV10 RFTN1 FCRLA OR5B12 SASH3 C5orf58 FKBP11 IL15RA UTF1 PLEKHO1 GJD3 NAPA TRAT1 SCML4 SIGLEC9 TNFAIP8 FCRL2 RIPOR2 LRRC25 PRR33 ANKRD44 ADORA3 C1orf162 GBP1 FOXP3 LPXN IFI35 LST1 ISCU P2RX7 MS4A7 SOWAHD CLEC9A EPSTI1 NUGGC CCR2 SLCO2B1 MVB12B SMAP2 NR1H3 IL2RA LTA CYLD PARVG PLXDC2 PIP4K2A LAX1 PEAK3 AIM2 P2RY8 PML IL2RG KIF19 RAB31 ARHGAP45 NUCB1 KLRK1 FNBP1 UBE2L6 TPSAB1 SERPINB9 TTC16 LAPTM5 MOB3A HTRA4 GNLY P2RY13 TBXAS1 RGL4 SNX22 SLC25A28 SLCO2A1 AIF1 GYPE C1QB PRKD2 TRIM22 SH2D1B KLRG1 TBX21 MS4A2 CEACAM4 XCL2 MICAL1 TSPAN32 RASGRP4 TMEM106A C8G IRAG2 IFNG HCST IL18R1 CTSC LGALS9 CCL3 TRIM61 MICB TAFA1 SLC7A7 IL34 MSR1 EOMES ENTPD1 GMFG HSD11B1 TMEM150B CCL23 SIRPG ISG15 RASA4B ATP6V1B2 RNF125 RNASE6 TLR1 TM6SF1 HPGDS HVCN1 HAMP TNFRSF4 PHF11 SP140L TESPA1 OTOF SPIB PSTPIP1 LY96 CD74 SMTNL1 MGAT1 VSIG4 LY86 NLRP1 CD8B SIGLEC8 CTSW FCGR1A CD52 CPA3 DLEU7 OR2B11 IFI44 ADA CETP LILRB3 EPB41L3 PTK2B MLKL GPR137B LCP1 NCF1 PIK3R5 LILRB2 PTPN7 SAMSN1 PARP14 LILRA1 CD96 SFMBT2 RBP5 CSF3R CACNG3 RASGRP3 MX2 CD1E KLRC4 UBA7 VPS9D1 USP20 CXCR3 WAS ITGA4 WDFY4 ITK CLEC10A KCNK13 FUT7 ADAMDEC1 IGSF21 ITGAE TIFAB IL10RA GPBAR1 C19orf38 XKR6 HLA-DRB5 RNF166 CD28 CD1C TNFSF12 IGLL5 FES CHI3L2 BATF2 SYNPO TRIM21 HLA-DMB SH2D2A PIK3CG CXCL9 PTGDS LINGO3 CHRNA6 FGR ATF5 USF1 UBASH3A EVI2A SCO2 ITGAL GZMH CD7 RASGRP1 CEP85L KMO CARMIL2 CSF2RB DPPA4 RTP4 JAK2 LAG3 IDO1 DNAJC5B SIT1 TRMO FCRL6 PARP12 CD3G IGFLR1 TNFRSF13B GHRL GAB3 MRC1 CFLAR PARP10 CRHBP ABI3 P2RX5 LSP1 CSF1 DOCK11 DCSTAMP HLA-DMA ASGR2 RORB GNG2 GIMAP6 PDE1B NT5DC4 EVI2B CCDC69 DOCK8 PRAM1 ZNF671 RGS10 LIMD2 GPR34 FAS NAAA SPATA31C2 MX1 FRMD3 AOAH KLHL6 PGLYRP2 TMEM140 PLCG2 CD80 LOC102723407 NAGK TRAFD1 GFI1 CD19 ENPP2 GRAP SP140 TMEM176B HLA-C AMPD1 HERC6 NFATC2 PPP1R16B TRANK1 PKD2L1 BATF RUNX3 MS4A4A CD160 RIGI TMEM229B MEFV SECTM1 MARCHF2 FCRL1 STK10 AMZ1 ZNF438 FOLR2 FBXO6 PTPN6 CPNE5 RGS19 MAP3K14 C16orf54 TREML1 TMIGD2 CCL22 IL2 P2RY14 HLA-G DTHD1 CLEC1A FLI1 GRK3 CXCL10 NINJ1 NLRC5 AKNA AKAP5 IL10 LRRK2 CCND2 HAVCR2 RAB39A TBC1D10C IFFO1 ABCD1 PLEKHO2 IRF4 ARHGDIB NUB1 HLA-DQB1 P2RY12 HLA-DPA1 GRAP2 HLA-DPB1 TNFSF4 CD48 CX3CR1 SMIM43 DOK2 HLA-F PTPN22 GLIPR1 TREM2 HERC5 MS4A18 C11orf21 DOK3 PTGDR CPVL WDR81 ADAP2 MCOLN1 SERPING1 GRIN3A FCGR2C SLAMF7 HLA-DRA CD14 PSTPIP2 P2RX1 FASLG CD72 FPR1 RCSD1 SLFN14 NEXN SLC15A3 THEMIS PDE6G OTOA KCNJ5 PDE4B VAMP5 DOCK2 WARS1 ISG20 CD300A MMP19 LILRA2 CD226 RGS1 NCR1 FTL CLEC2D CD209 CISH C1QC IRF8 PLA2G7 TIMD4 TOX CD274 RNASE1 SUSD3 NLRC3 IFI6 FCRL4 LILRB4 ZNF154 KLRD1 FCRL5 TRIM69 BIN2 DBH JAK3 KLRC4-KLRK1 IL15 DHX58 BHLHE22 SELPLG CD38 CADM3 RASSF2 TRIM14 TPTE2 ARID5A CD163L1 MS4A1 CCDC182 GNAI2 FLVCR2 PSAP ARHGAP25 MCOLN2 RAB8B GIMAP5 MS4A14 DENND1A POU2F2 DPEP2 MPP1 HLA-DQA1 IL21 RILPL2 IL18BP NLRC4 BST2 IPCEF1 PARP15 CCL18 CFP ICAM3 MBOAT4 MAN2B1 STK17B GPR25 KIR2DL4 FCGR2B CD101 FPR3 TAPBP AICDA DNASE2B CYTH4 CASP1 VCAM1 PPM1K KLRC3 C1orf54 KCNJ10 CMKLR1 CASP4 NAGPA PTPRC LILRB1 PLXNC1 XCR1 SIGLEC16 CCL5 CSF1R CARD11 MAX ZEB2 OAS3 TNFRSF14 PSMB8 MPEG1 TDRD7 GSAP CYBB MMP9 C5AR1 HAPLN3 CD163 SLA LYSMD2 GPR183 ITM2A TLR2 EBI3 NKG7 CCR1 CCR7 ST8SIA4 RNASE3 OR56B2 RAB33A HEATR9 ABI3BP NFAM1 STX11 ADGRG5 PSME1 TRAF2 HMOX1 CRTAM ST8SIA1 IL9R TNFRSF17 PARP8 CELF2 RHOH BCL2A1 SIRPA CD1B DDX60 MMP25 CD244 CD300LF ANKRD55 MS4A6A HLA-DRB1 MYO1F DOCK10 TMEM86A FGD2 FBXW5 DTX3L SIGLEC14 CYTH1 IL22RA2 TAP2 CLEC4D JAML OAS1 TMEM268 SLAMF1 TSPAN33 CASP10 IFIT3 GBP2 SIRPB2 TMEM121B NIBAN3 PARP11 LILRB5 CD300C ZAP70 LCNL1 GPR18 SNAI3 PYHIN1 GPR174 CLNK TAP1 PILRA TXK IFI30 GBP4 CREM CD1D N4BP2L1 DNAH8 CXCL13 STX1B BTK ICAM2 EXOC3L4 GRN SH2D3C CTSD SAMHD1 CHST12 PARP3 SARDH LEPROTL1 UTS2 CYRIA CLEC17A ARHGAP30 C3AR1 HEMGN FGD3 TCIRG1 CREBL2 TMEM273 GNGT2 CCL25 DEF6 PLA2G4C GYPC INSL3 CD22 STAC3 CCR5 LTB CASS4 CLEC4C ABCA1 JAKMIP2 HLA-DQA2 FMNL3 SAMD3 PM20D1 GRIP2 CD200R1 CCR6 HSD17B14 TDRD6 RUFY4 TEX11 PIK3CD TPP1 PIK3R6 ICOS VAV1 STAT2 TNIP3 IKZF3 MS4A4E RGS18 LAP3 P2RY10 CTSO ICAM1 ZBP1 CXCR4 FGL2 CSF2RA GGTA1 XCL1 HLA-A IKZF1 OR52N4 AKR1D1 OR2I1 ITGAX GIMAP2 GBGT1 JAKMIP1 CXCL11 PTAFR PAG1 SLC2A5 CD69 ZNF101 SSTR3 CD37 GAPT VSIR GPR65 PSMB9 SIGLEC5 ATP8B4 ETS1 CHIT1 CLEC5A RIN3 LAIR1 RSAD2 CBLN3 MYO9B BLK SIPA1 STING1 B2M RGL1 HRH2 TRPM2 SIGLEC10 TNFRSF8 SEPTIN6 AGAP2 SIGLEC12 CCR8 HLA-B FCGR3A OGFR KLRB1 GMIP KLRC1 CD8A HCLS1 ADGRE1 GZMK GIMAP7 PLD3 CCL3L3 SPN IRF1 SIGLEC1 TYROBP KIF21B ARHGAP31 FCER2 FKBP5 MPZ SLFN12L EVL C1QA CD4 ENTHD1 ZNF804A INPP5D FCGR2A CXCR5 CCRL2 SYNE3 CD86 GBP5 HELZ2 CNR2 LAT2 FAM78A

Column: mmc11.xlsx-01_candidate_gene_go_bp-geneID; mmc11.xlsx-01_candidate_gene_go_mf-geneID
Genes (8): ENPP2 GNG7 ITM2A TCL1A PDE1B NEXN ABCB1 P2RX1
